Paper: PMC12482247
Gene lists read by software from the paper's tables and supplementary files (Rummagene). Names were converted to human gene symbols, whatever the organism studied; row order is not kept.

Column: 12906_2025_Article_5066.nxml-Table_3-Unnamed_0
Genes (23): AKR1C3 AOX1 AXL CAV1 CCL2 CHRM3 CXCL2 F3 FLNA ICAM1 IL1A IL1B IL6 ITGA2 MMP1 MMP3 NT5E OCA2 PLAT PLAU PTGES PTGS2 SERPINE1

Column: 12906_2025_5066_MOESM1_ESM.xlsx-Table_S1-Table_S1_Targets_associated_with_DDP_resistance_in_OC
Genes (312): ABCC2 ABLIM3 ACOT9 ACTN1 ADAMTS19 ADAMTS6 ADGRL4 ADM AGR2 AHNAK2 AKR1C3 ALDH1A3 ANGPTL4 ANKRD1 ANKRD13A ANKRD29 ANPEP ANXA10 AOX1 ARHGAP42 ARPC1B ARSJ ATP2B4 ATP6V0D1 AXL B4GALT5 BCL11A BEND4 BEX1 BICC1 BNC1 BRINP3 C1R C1S C3 C3orf80 CALD1 CAPN13 CASP4 CAV1 CCDC80 CCL2 CCL28 CCN1 CCN2 CCR5 CD160 CD24 CD44 CD70 CDA CDH2 CGAS CHRM3 CLDN1 CLMP CMTM3 CNN1 COL11A1 COL12A1 COL1A2 COL21A1 COL6A3 CRIP1 CRIP2 CRISP3 CRYAB CSRP1 CT45A1 CTHRC1 CTSB CXADR CXCL1 CXCL2 CXCL6 CXCL8 CYP26A1 DACT1 DCLK1 DDX60L DKK1 DMRT3 DPYSL2 DPYSL4 DRAM1 EFNA1 ELK3 EMP1 EMP3 EPHA3 ETS1 F3 FAM107A FAM111B FAM114A1 FDCSP FIBIN FLNA FLNC FN1 FOXD1 FRMD6 FSCN1 FSTL5 G6PD GCLM GLIPR1 GNMT GPER1 GPR37 GRAMD2B GREM1 GRIK2 GUCY1A1 GUCY1B1 H2BC14 H3C11 HMCN1 HSPA2 ICAM1 IFI16 IFI27 IFI44 IFIT1 IFIT2 IFIT3 IFT74 IGFBP6 IKZF2 IL18 IL1A IL1B IL31RA IL32 IL36R IL6 IL7R INA INPP4B ITGA2 ITGA3 ITPR3 KANK1 KCNJ2 KLHL14 KRT18 KRT8 L1CAM LAMB3 LAMC2 LASP1 LCN2 LGALS1 LGALS4 LGALS8 LGR5 LIMA1 LIN7A LITAF LOXL1 LOXL2 LPAR1 LRFN5 LRRTM4 LTF MAL MAL2 MAMDC2 MAP4K2 MCAM MCTP1 MCUB MDFIC MEIOC MEOX2 MEST MFAP5 MLH1 MMP1 MMP10 MMP3 MORC4 MRC1 MSLN MT1E MT1M MT2A MVD MX2 MYL9 MYOF MYPN NES NFIB NNMT NOMO3 NPFFR2 NRSN2 NT5E NTN1 NTS NUP210L OAS3 OASL ODAM OLFML3 OSMR PAX8 PCCA PDZK1 PEG10 PGM1 PI3 PLA2G4A PLAC8 PLAT PLAU PLAUR PLEKHA2 PLK2 PLP2 PMAIP1 PMP22 PODXL POSTN PPP1R36 PRAME PRDM13 PROS1 PSMB8 PSMB9 PSMD5 PTGES PTGR1 PTGS2 PTPRR PWWP3B QPRT RAB38 RAB3B RBM11 RIGI RIPPLY2 ROBO2 RPRM RRAS RRM2 RSPH1 S100A10 S100A16 SAMD5 SAMD9 SAMD9L SEMA3C SEMA5A SERPINA3 SERPINB2 SERPINE1 SFN SFXN3 SH2B3 SHISA3 SLAIN1 SLC25A24 SLC27A6 SLCO2A1 SLFN11 SLFN12 SLFN5 SMARCA2 SNCA SNX7 SOSTDC1 SPAG6 SPARC SPOCK1 SRGN SSX1 STAG3 STING1 TACC1 TAGLN TAPBP TCEAL3 TCF4 TEDDM1 TFPI2 TGFBI TGFBR2 TGM2 THBS1 TIMP2 TK1 TMBIM1 TMEM255A TNFAIP3 TNNC1 TP53INP1 TPM1 TPM4 TRIM5 TRIML2 TRPC6 TSPAN8 TSPYL5 TUBB2A TUBB6 UHRF1 WIPI1 ZBBX ZNF114 ZNF804A
